Source: Rummagene, which extracts columns of genes from supplementary tables. Genes are given as human symbols even where the study used another organism, and not in the table's order.

Genes (10): JARID2 ZC3H12D RAI1 FKBP5 RCAN3 CYTIP ETS1 SLX4 RASA3 TMOD3
Column: 13148_2022_1352_MOESM2_ESM.xlsx-Supp_Table_1-Unnamed_1
Caption: with neutrophil-specific CpG probes associated with DEX on the 450K array Out of the **2**  Additional file 2: Tables. CpGs in NDMI 450 and whether they were shared with NDMI 850. Model coefficients from logistic models on risk factors in pregnancy; Table of model coefficients of the three logistic models run on GEO cord blood data. With maternal risk factor set as the outcome variable for all three models, the predictor of the first model was NDMI 450 score, the second immune cell proportions, and the third immune cell proportions and NDMI 450 score

Paper: PMC9617416
